Source: Rummagene, which extracts columns of genes from supplementary tables. Genes are given as human symbols even where the study used another organism, and not in the table's order.

Genes (27): ACTB, CAT, CLDN1, CLDN2, CLDN5, CXCL8, GAPDH, GPX2, GPX7, GSR, HMOX1, IL1B, IL6, IRF3, KEAP1, LITAF, MT-CO2, MUC2, NQO1, OCLN, PRDX1, SOD1, TICAM1, TJP2, TLR2, TLR3, TLR4
Column: JPN-110-1.nxml-Table_2-Target

Genes (23): CAT, CLDN1, CLDN2, CLDN5, CXCL8, GPX2, GPX7, GSR, HMOX1, IL6, IRF3, KEAP1, LITAF, MT-CO2, MUC2, NQO1, OCLN, PRDX1, SOD1, TICAM1, TJP2, TLR3, TLR4
Column: JPN-110-1.nxml-Table_4-Genesa; JPN-110-1.nxml-Table_5-Genesa; JPN-110-1.nxml-Table_6-Genesa; JPN-110-1.nxml-Table_7-Genesa

Paper: PMC12824435
